Gene lists read by software from the paper's tables and supplementary files (Rummagene). Names were converted to human gene symbols, whatever the organism studied; row order is not kept.

Genes (13): ATRN CRP DSG2 FBLN1 FBN1 FGL1 LUM MMP2 MMP9 PI16 S100A8 SAA1 VWF
Column: fphys-13-862732.nxml--Name
Caption: Based on iTRAQ and label-free proteomics findings, Lumican, MMP9, PI1**6**  Label-free with or without protein resultsPF4ENGIGFBP7PFN1FGL1MMRN

Genes (6): ENG FGL1 IGFBP7 MMRN1 PF4 PFN1
Column: fphys-13-862732.nxml--Protein_IDs_1
Caption: Based on iTRAQ and label-free proteomics findings, Lumican, MMP9, PI1**6**  Label-free with or without protein resultsPF4ENGIGFBP7PFN1FGL1MMRN

Paper: PMC9335284
